Source: Rummagene, which extracts columns of genes from supplementary tables. Genes are given as human symbols even where the study used another organism, and not in the table's order.

Genes (8): ACAN ADAMTS5 FGFR1 FGFR2 FGFR3 FGFR4 GAPDH MMP13
Column: ar3441.nxml--Gene
Caption: following the instructions provided by the manufacturer. Reverse transcription (RT) was carried out with **1**  Real-time PCR primer sequencesMMP13ADAMTS5ACANFGFR1FGFR2FGFR3FGFR418S rRNAGAPDH

Paper: PMC3239372
